Paper: PMC9798186
Source: Rummagene, which extracts columns of genes from supplementary tables. Genes are given as human symbols even where the study used another organism, and not in the table's order.

Column: main.nxml--Symbols
Caption: catalog number: 1855200. The specific genes’ primers, purchased from Macrogen, Korea, are shown in **Table 1**  Specific forward and reverse primers (from Macrogen) designed for oxidative stress, inflammation and apoptosis-related genes (SOD1, GPx1, CAT, Nrf-2, ICAM-1 and Akt1), and for reference endogenous genes (ß- Actin and TBP) in rat liverSOD1GPx1CATNrf-2Akt1ICAM-1ß-ActinTBP
Genes (5): TBP, CAT, NFE2L2, ICAM1, SOD1
